Paper: PMC12355802
Gene lists read by software from the paper's tables and supplementary files (Rummagene). Names were converted to human gene symbols, whatever the organism studied; row order is not kept.

Column: 12888_2025_7170_MOESM1_ESM.docx-3-F4
Genes (8): ATP5PF F10 F11 F12 F5 F7 F8 F9

Column: 12888_2025_7170_MOESM1_ESM.docx-7-C2
Genes (5): C3 C4A C5 C6 C7
